Source: Rummagene, which extracts columns of genes from supplementary tables. Genes are given as human symbols even where the study used another organism, and not in the table's order.

Genes (21): IL40, IL2, IL4, IL3, IL9, IL5, IL22, IL1B, IL27, IL37, IL7, IL34, IL11, IL10, IL17A, IL6, IL31, IL26, IL13, IL18, IL15
Column: ijms-23-00647.nxml--Name
Caption: physiological conditions, as well as their arrangement in particular disease states, is presented in **Table 3**  Origin and functions of human interleukinsIL-1IL-2IL-3IL-4IL-5IL-6IL-7IL-8IL-9IL-10IL-11IL-12IL-13IL-14IL-15Pro-IL-16IL-17AIL-18IL-19IL-20IL-21IL-22IL-23IL-24IL-25IL-26IL-27IL-28 Interferon lambda-1IL-29 Interferon lambda-1IL-30IL-31IL-32IL-33IL-34IL-35IL-36IL-37IL-38 Interleukin-1 family member 10IL-39IL-40

Paper: PMC8775480
